Paper: PMC9570012
Gene lists read by software from the paper's tables and supplementary files (Rummagene). Names were converted to human gene symbols, whatever the organism studied; row order is not kept.

Column: ijms-23-11070.nxml--Specificity
Caption: prior to performing antibody staining, allowing the exclusion of dead cells from the analysis. **Table 3**  Specificity, source, clone, conjugate, and manufacturer of the antibodies used in this studyCD3CD14CD19CD45HLA-DRIDERabbit IgGGAPDHMouse IgG
Genes (5): IDE, PTPRC, CD14, CD19, GAPDH
